Paper: PMC12893653
Gene lists read by software from the paper's tables and supplementary files (Rummagene). Names were converted to human gene symbols, whatever the organism studied; row order is not kept.

Column: pmed.1004920.s001.pdf-9-Country_ISO-3
Genes (12): PCNT STAC3 A1BG MRC1 LBR PLK3 KAT6A KAT2B BCR PPP1R14B FBXW7 SNRPB
